Paper: PMC9479491
Gene lists read by software from the paper's tables and supplementary files (Rummagene). Names were converted to human gene symbols, whatever the organism studied; row order is not kept.

Column: Table_1.XLSX-associations-GENE_SYMBOL
Caption: Click here for additional data file
Genes (898): CAPN1, MKS1, ATP8A2, SPART, DEAF1, TCTN1, NEU1, SARS1, SNAI2, EIF2S3, LONP1, RARS1, DNMT1, OPA1, SCARB2, SYT1, CEP78, TTC19, ATG7, LAGE3, NDUFV1, DNAJC19, NR4A2, EBF3, STAT3, SMAD4, PDHB, ARV1, CXCR4, ATPAF2, PEX6, FGF13, PEX11B, LAMA1, ADGRG1, CWF19L1, ABCB7, PDHA1, THG1L, CHAMP1, SUMF1, PRKCG, PMPCA, LYRM7, FGFR1, ALDH5A1, UCHL1, ARSA, MICOS13, PNKP, VPS41, AHI1, SH3TC2, SAMD9L, FGF8, SPG11, ERCC1, MED13L, PIK3R5, WFS1, SLC25A46, SLC12A3, CHD2, PANK2, HIKESHI, NPC1, PNPLA6, CEP104, ATM, CACNB4, INVS, SCYL1, OGDHL, ATG5, GMPPB, CTBP1, DNASE1L3, CDKL5, SCN3A, ARCN1, DPYSL5, VAMP1, TRAPPC11, LRPPRC, MECR, VRK1, PRDM8, POU4F1, ARL3, ATP13A2, MTFMT, TK2, REPS1, GBA1, RNF168, RFXAP, LNPK, ITPR1, TPK1, MTRFR, SIGMAR1, USH2A, RFT1, BAP1, KCNJ10, NDUFAF8, PTEN, CTNNA2, PCDH15, CCDC28B, COG4, CTC1, SACS, ADAR, ITM2B, RFX5, SLC25A4, PPP2R5D, DLL1, KCNA1, STX1B, PI4KA, NUS1, NDUFA6, GRM1, PIGO, VLDLR, SEMA3A, PIGY, MEFV, SCN2A, OTC, CASK, OGDH, PEX16, MYO7A, MRPS22, PET100, CLN8, RUBCN, DYRK1A, SDHA, GABRA1, MPLKIP, YME1L1, PGM3, AARS1, GPHN, ACTL6B, TWNK, KCND3, PMPCB, TBP, TRIM8, VCP, CCDC141, PPP1R15B, COQ2, TMEM216, HCN1, TPP1, CHD7, ACD, SNAP29, SLC20A2, GABRD, NADK2, FAS, SLC52A2, OTUD6B, NDUFA12, NDUFS6, CDC42, CYFIP2, ATP1A2, POLR3A, GCDH, TANC2, MT-CO1, ASL, GRN, RNF220, RRM2B, ATP2B3, CRAT, B9D1, SLC2A1, AHDC1, WDR19, FLRT3, SNAP25, ATP1A3, LIPT1, STAT4, APC, SYNJ1, PTS, CDK19, SLC13A3, PEX5, PRDM13, PGAP2, TTPA, ECHS1, LARS2, ALDH18A1, TRNT1, HERC1, SUOX, NKX2-1, SOD1, DHFR, HK1, ATN1, MTHFR, NDUFB11, NDUFS3, FUS, ATP5MK, DAB1, COA7, SQSTM1, KATNIP, ESPN, DNAJC30, MT-ATP6, MVK, CLN6, SLC39A4, GNAO1, HLA-B, FDXR, RIMS2, ABHD5, NONO, TMEM70, USH1G, TERT, NDUFS8, CAV1, ANO10, PEX10, PIGL, TACO1, TMEM63A, HS6ST1, BTD, FUZ, SDHB, DCC, SEC23B, CTSF, DALRD3, ZNF142, SFXN4, SCO2, TBC1D2B, RORA, MAG, TUBG1, SLC35A1, ABCA2, MTPAP, GABRB1, COA8, NDUFS4, SYT14, MT-CYB, UBA5, TRNP1, PEX26, CIB2, CLN5, NEUROD2, ERMARD, COQ8A, SRD5A3, SMARCB1, NDUFA11, NDUFS2, BRAT1, ELP1, GOSR2, RNASEH1, PSAP, COG8, TOPORS, EDNRB, NDUFS1, NUP107, NDNF, WASHC5, BEAN1, COX20, ATXN3, XPA, ATP6V0A2, NR5A1, SDCCAG8, DHX30, VPS4A, AAAS, MT-CO3, CCDC88C, PNPLA8, L1CAM, PDP1, ADA2, PEX12, GPAA1, SUCLA2, MT-CO2, MT-ND6, KNSTRN, SGPL1, GALC, KCNA2, PDE8B, MRE11, CSF1R, ASS1, SLC17A5, NDUFAF5, MAN2B1, INS, NGLY1, ALG6, CELF2, DNAJC3, SPIDR, VARS2, MPDU1, PLP1, GRIA2, ACBD5, XRCC4, WWOX, ERCC6, COQ5, GTPBP2, POU3F4, NDUFAF6, TDP2, HLA-DQA1, EPB42, PRICKLE1, ELOVL4, HEXB, SPG7, NEXMIF, GABRA5, AUH, PIGP, KLLN, WDR81, FSHR, IL10, FMR1, SDHC, EEF1A2, POLR3K, CPLANE1, MPV17, PAX6, RFXANK, FBXL4, GTF2E2, CPS1, AFG3L2, PPT1, TIMMDC1, SMARCE1, TH, OFD1, STARD7, SURF1, INPP5K, PEX19, PSEN1, CEP120, ARSG, TTBK2, KIT, SPR, NDUFA1, EEF2, SLC18A2, IRF2BPL, LRP12, PDE6D, PIGW, ATXN1, TARS1, GFAP, PEX14, ATP6AP2, OCA2, PDYN, MTTP, RNF216, GRIN2A, APTX, TCTN2, CIITA, GRIN2D, HYLS1, FA2H, PRODH, ERCC8, TMEM231, NDUFB8, AGTPBP1, SIK1, MICU1, VPS51, SLC25A42, GCH1, SPTBN2, TUBA1A, GABRA2, OPHN1, ADGRV1, ARMC9, ATAD1, TCF20, SLC6A19, KIF1B, SLC6A1, NEMF, CA8, MSTO1, YWHAG, IQCB1, ADPRS, TECPR2, ATP6V1A, IQSEC1, KARS1, MT-ND4, NDUFA10, MLC1, BMP15, XPC, VWA3B, ALS2, HIBCH, SDHAF1, ATCAY, ABCC8, COG5, SLC9A6, PTRH2, NAA20, SPTBN1, HLCS, DCHS1, HARS1, KIF7, NDUFA13, PIGQ, PIGG, RNF113A, IFNGR1, POLR3B, KIAA0753, LMNB2, NHLRC1, PDE2A, GRID2, FAM149B1, PEX2, NMNAT1, NFIX, HTRA1, WARS2, NPC2, ERBB3, SRPX2, HTT, COL13A1, ACADM, NEFL, UBAP1, DCX, GJC2, SPEN, PTPN22, NDUFAF4, LETM1, NPHP3, SZT2, RPGRIP1L, NDUFB10, AP5Z1, SPTLC1, PDGFRB, KIF1A, EIF2AK2, SLC1A3, ALMS1, MAPK8IP3, PIGT, ZBTB11, PLD3, HLA-DQB1, IRF4, NANS, SYNE1, APP, ATAD3A, COX15, AP3B2, WDR73, PAFAH1B1, FOXRED1, PDZD7, USH1C, CYP7B1, PARN, WDR11, PEX3, ATXN7, MAST1, PEX13, ANK1, TACR3, POLG, GABRB2, TUBB2B, UBE3A, NDUFA2, NIPA1, CPLX1, SYNGAP1, JAM2, SARDH, AIFM1, UQCRQ, PIK3CA, HMGCL, ERCC2, TARDBP, PURA, KCNC1, PMP22, MME, TUBB, NPHP1, CEP41, PMM2, TUBB3, NDUFAF2, DARS1, PGAP3, TMEM107, MYO5A, SLC13A5, SLC25A15, DBT, AP2M1, KIF1C, FGF17, IL23R, DDB2, BCKDHB, CYP27A1, ZNF423, ELN, RPL10, TMEM126B, TRAK1, CEP290, MT-ND4L, PPP2R1A, HNRNPH2, DKC1, POLG2, CAMTA1, IFT140, GALT, CSPP1, SYT2, TOP3A, TELO2, SLC4A1, ACOX2, OPA3, FLVCR1, CUL4B, RTEL1, ARL6, GBA2, SLC52A3, NUP214, PROKR2, MLXIPL, GRM7, AKT1, DPAGT1, SATB1, NDUFAF1, PDX1, RAB11B, RFC1, COL18A1, DUSP6, RAD50, SLC25A1, ANOS1, FGF14, EXOSC5, UROC1, ARX, GTF2H5, SLC6A5, GABBR2, PIBF1, GCK, PRPS1, TGFB1, TBC1D24, PEX1, ARL13B, RIPK4, FERRY3, PPP3CA, DGUOK, NF2, COX6B1, RTN4IP1, SLC7A6OS, ABCD1, IL17RD, AP1S2, ATXN8, NDUFV2, ERCC3, PNP, FOXI1, PDGFB, NKX6-2, FRMD4A, DHDDS, RNASET2, DNM1, COXFA4, GABRG2, GLB1, SLC46A1, GABRB3, SLC30A9, GAMT, SLC44A1, SLC19A3, ALG8, OXR1, C4A, PIGS, CTDP1, GRIK2, ACAT1, CEP164, SPRY4, ARID1B, FXN, PITRM1, GSN, CNTNAP2, PROK2, CLCN4, NCF1, MT-ND5, POLR1C, MYD88, SETX, GPI, RYR1, ETHE1, DOCK3, ASPNAT, NUBPL, SPAST, NDUFA9, SLC25A22, GJA1, ALG11, PYCR2, MARS2, MAN1B1, NOP56, AARS2, NTRK2, KCNC3, TBK1, C19orf12, NDUFS7, DNAJC6, AASS, PUM1, TCTN3, AMACR, ABCA7, FAT4, MT-ND2, TRAF7, RPIA, ABHD12, MYO9A, PGK1, CISD2, SLC19A2, CHAT, KCTD7, BNC1, DNAJC5, PAK1, PSMC3IP, MCOLN1, INPP5E, UBTF, CSTB, SCN1A, SHMT2, STUB1, SLC35C1, CDH23, GEMIN5, FAT2, MARS1, CACNA1B, GSS, CHCHD10, NDUFAF3, NECAP1, ELOVL5, PCNA, EPM2A, TRIO, CLTC, HLA-DRB1, DPM1, NAGS, TTR, TDP1, TBCD, DNM1L, TMEM240, MYORG, ATXN2, KCNMA1, CC2D2A, SLC16A2, LMNB1, BSCL2, TRPC3, TANGO2, TRAPPC6B, PARS2, DLAT, SNX14, FGF12, SLC9A1, TNPO2, TUBB4A, PIK3CD, MBD5, SEMA6B, SLC18A3, AGRN, FRMPD4, CACNA2D2, DEGS1, HACE1, HESX1, ERCC5, PSEN2, DMXL2, PIGK, BCKDHA, SLC6A8, CACNA1G, MRPL12, CTSD, PIGV, NUP62, SIL1, GLRB, VPS13D, IFT54, PCDH19, GJB1, SUFU, CP, HSD17B4, GLRX5, NDUFB3, SLC1A2, NOL3, HEPACAM, DARS2, SPTA1, SMC1A, KCNB1, SLC30A10, CLCN2, B4GALNT1, NDUFB9, NARS1, P4HA2, TREM2, GCLC, GDAP2, NF1, COX10, PPP2R2B, KIF5A, HPDL, FTL, PRNP, C9orf72, SNRPN, SPTB, KCNJ11, SMPD1, NFASC, TBC1D23, TCN2, SLC5A7, SMO, KIAA0586, MECP2, CARS1, MAB21L1, TGM6, DLD, APOB, NAXD, CNKSR2, TCF4, MT-ND1, PPP1R21, GLS, LYST, SCN8A, PRRT2, PHYH, KCNN2, BBS1, TMEM67, GBE1, BCS1L, XRCC1, SLC26A4, ACO2, BOLA3, NSD2, TAF1, RTN2, TSFM, SCN9A, ADSL, GMPPA, SCN1B, TMEM138, EPRS1, KDM4B, TPRKB, CACNA1A, TAT, ERCC4, ROGDI, PDHX, PEX7, MFSD8, NOTCH2NLC, TBCE, PRF1, SDHD, TMEM237, ATXN10, TMEM106B, MPZ, MMADHC, PLA2G6, MMACHC, CLRN1, NPHP4, ABCA5, STN1, WDR26, WHRN, GLRA1, NAXE, ZFYVE26, CHP1, SOX10, TINF2, FEZF1
